Source: Rummagene, which extracts columns of genes from supplementary tables. Genes are given as human symbols even where the study used another organism, and not in the table's order.

Genes (7): MMP3 MMP9 MMP13 PTGS2 HMOX1 GAPDH NQO1
Column: dddt-14-4801.nxml--Name
Caption: Ct values. The primers for the genes evaluated in this study are listed in **Table 1**  Primers’ Sequences Used in the Real-Time PCRCollagen IIAggrecanMMP13MMP9MMP3HO-1NQO1COX-2iNOSGAPDH

Paper: PMC7667005
